Paper: PMC9090837 (part 2 of 3)
Source: Rummagene, which extracts columns of genes from supplementary tables. Genes are given as human symbols even where the study used another organism, and not in the table's order.

Column: 41467_2022_30207_MOESM4_ESM.xlsx-hTSC_EGs-AAGAB
Caption: BT5 hTSC line8 with the Brunello human CRISPR knockout pooled lentiviral library, which contains 76,44**1**  Supplementary Data 1
Genes (2119): AAMP, AARS2, AATF, ABCB7, ABCF1, ABHD17A, ABLIM1, ABRAXAS1, ACACA, ACAT2, ACER1, ACLY, ACO1, ACR, ACSL3, ACTB, ACTBL2, ACTG1, ACTR1A, ACTR2, ACTR3, ACTR8, ADA2, ADAM9, ADAMTS7, ADAP2, ADGRA2, ADH5, ADRM1, ADSL, AFG2A, AFG2B, AFG3L2, AFP, AGAP4, AGAP5, AGK, AGO1, AGO2, AHCTF1, AHCYL1, AIFM1, AIMP2, AIRIM, AK6, AKAP11, AKIRIN2, ALDH1L2, ALDH5A1, ALDOA, ALG1, ALG11, ALG13, ALG1L2, ALG2, ALG5, ALG6, ALG8, ALKBH5, ALKBH8, ALYREF, AMHR2, ANAPC1, ANAPC11, ANAPC13, ANAPC2, ANAPC4, ANAPC5, ANKFN1, ANKLE2, ANKRA2, ANKRD11, ANKRD13B, ANKRD17, ANKRD30A, ANKRD49, ANLN, ANP32A, ANXA8L1, APCDD1L, APELA, APIP, APOBEC3D, APOD, APPL2, AQP7, ARCN1, ARF1, ARFRP1, ARHGAP1, ARHGAP5, ARHGEF12, ARHGEF38, ARHGEF4, ARHGEF7, ARID3A, ARID5B, ARL2, ARL5B, ARL6IP6, ARMC7, ARMH3, ARPC4, ASB3, ASF1A, ASPM, ATF4, ATIC, ATL2, ATMIN, ATP1A1, ATP2A2, ATP5F1A, ATP5F1B, ATP5F1C, ATP5F1D, ATP5F1E, ATP5MC1, ATP5ME, ATP5MF, ATP5MF-PTCD1, ATP5MGL, ATP5PB, ATP5PD, ATP6AP1, ATP6V0D1, ATP6V1A, ATP6V1B2, ATP6V1D, ATP6V1E1, ATP6V1G1, ATP6V1H, ATP8B2, ATPAF1, ATXN10, ATXN7, ATXN7L2, AUNIP, AURKAIP1, AURKB, BAG2, BAHD1, BANP, BARD1, BATF3, BBOF1, BCAP29, BCAR1, BCS1L, BEND3, BET1L, BGN, BLOC1S1, BLTP2, BLZF1, BMS1, BOP1, BORA, BRAP, BRCA1, BRD10, BRF2, BRIP1, BRIX1, BTF3, BTF3L4, BUB1, BUB1B, BUB3, BUD31, C12orf43, C19orf53, C1QBP, C1QL1, C1orf122, C1orf53, C1orf56, C3orf38, C6orf47, C8G, C8orf33, C8orf82, CABIN1, CABP7, CAD, CALHM3, CAP1, CAPN14, CAPRIN1, CAPZB, CARNMT1, CARS1, CASP10, CCAR1, CCDC127, CCDC171, CCDC174, CCDC181, CCDC187, CCDC61, CCDC71, CCNA2, CCNB1, CCND1, CCNH, CCS, CCT2, CCT3, CCT4, CCT5, CCT6A, CCT7, CD177, CD3G, CD84, CDADC1, CDC16, CDC23, CDC25B, CDC37, CDC42, CDC45, CDC5L, CDC7, CDC73, CDH24, CDIN1, CDIPT, CDK18, CDK2AP1, CDK5R1, CDK6, CDT1, CEBPZ, CELF1, CENATAC, CENPA, CENPK, CENPL, CENPM, CENPN, CENPO, CENPS, CENPT, CENPW, CENPX, CEP112, CEP295, CEP57, CEP85, CEP89, CEPT1, CERT1, CFAP263, CFAP298, CFAP70, CFL1, CGB1, CGB2, CGB7, CHAF1A, CHAF1B, CHCHD4, CHEK1, CHERP, CHMP2A, CHMP3, CHMP6, CHORDC1, CHRAC1, CHRNA9, CHTF18, CIAO1, CIAO2B, CIDEC, CILK1, CINP, CIP2A, CIRSR, CKAP2L, CKS1B, CLDN10, CLEC7A, CLNS1A, CLP1, CLPB, CLPSL1, CLTC, CMIP, CMPK1, CMTR1, CNKSR3, CNN1, CNOT3, CNTD1, COA5, COA6, COA7, COASY, COG3, COG4, COG8, COMMD2, COMMD3, COMMD5, COMT, COP1, COPA, COPS2, COPS5, COPS6, COPZ1, COQ3, CORT, COX11, COX14, COX15, COX16, COX17, COX18, COX4I1, COX5B, COX7A2, COX7C, CPEB4, CPLANE1, CPSF1, CPSF4, CPSF6, CRACR2B, CRAMP1, CRCP, CRK, CRKL, CRLS1, CRNKL1, CS, CSNK1A1, CSNK1D, CSRNP2, CSTF3, CSTPP1, CT45A5, CTC1, CTCF, CTDSPL2, CTNNB1, CTNNBL1, CTU1, CTU2, CUL1, CUL3, CUL4A, CYB5R4, CYC1, CYCS, CYP27B1, CYP51A1, DAD1, DARS1, DARS2, DAXX, DBNDD1, DBR1, DCAF1, DCAF13, DCP2, DCTN1, DCTN4, DCTN5, DCTN6, DCUN1D5, DDA1, DDAH1, DDOST, DDX1, DDX10, DDX19A, DDX20, DDX21, DDX23, DDX27, DDX28, DDX41, DDX46, DDX47, DDX49, DDX5, DDX52, DDX54, DDX56, DDX59, DENND2D, DENND5A, DERL1, DET1, DGCR8, DGLUCY, DHFR, DHODH, DHPS, DHRS2, DHX15, DHX16, DHX37, DHX38, DHX8, DHX9, DICER1, DIMT1, DIP2A, DIS3, DKC1, DLEC1, DLG5, DLGAP5, DLL3, DLX1, DNA2, DNAI7, DNAJA1, DNAJA3, DNAJC11, DNAJC13, DNAJC17, DNAJC2, DNAJC3, DNAJC8, DNAJC9, DNASE1L1, DNLZ, DNM1L, DNM2, DNMT1, DNTTIP2, DOCK1, DOCK7, DOHH, DOLK, DPAGT1, DPH1, DPH5, DPH6, DPH7, DPP4, DRAM1, DRAP1, DROSHA, DSCC1, DSN1, DTL, DTYMK, DUT, DYNC1H1, DYNLL1, DYNLRB1, DYNLRB2, E2F4, E4F1, EAF1, EAPP, EARS2, EBNA1BP2, EBP, ECD, ECM1, ECT2, EDC3, EDC4, EEF1A1, EEF1B2, EEF2, EFNA3, EGFR, EHMT2, EIF1AD, EIF1AX, EIF2B4, EIF2B5, EIF2S2, EIF2S3, EIF3A, EIF3B, EIF3C, EIF3CL, EIF3D, EIF3G, EIF3I, EIF3J, EIF4A1, EIF4A3, EIF4B, EIF4G1, EIF5, EIF5A, EIF6, ELL, ELOB, ELOC, ELP3, ELP5, ELP6, EMC1, EMC3, EMC6, EMG1, EMSY, ENO1, ENSA, EP400, EPHA3, EPOP, EPS8L1, ERAL1, ERCC2, ERCC3, ERG28, ERH, ERLIN1, ERLIN2, ESF1, ETF1, ETNK2, ETV1, ETV4, EVI5, EVI5L, EWSR1, EXO1, EXOC1, EXOC3, EXOC3L1, EXOC4, EXOSC10, EXOSC2, EXOSC3, EXOSC4, EXOSC5, EXOSC6, EXOSC7, EXOSC8, EXOSC9, EXTL1, EZH2, F2RL1, F8A1, FAAP100, FAAP24, FADD, FADS6, FAF1, FAM151A, FAM219B, FAM89B, FANCA, FARS2, FARSB, FASN, FAU, FBL, FBXL12, FBXO48, FBXW5, FCF1, FCGR1A, FDFT1, FDXR, FECH, FEN1, FERMT2, FETUB, FGF22, FGFBP3, FH, FHIP1B, FIGNL1, FIP1L1, FLCN, FLII, FLT3LG, FMC1, FMO5, FNDC3A, FNDC5, FNTB, FOSL1, FOXD2, FOXD4L4, FOXM1, FOXRED1, FOXRED2, FRAT1, FRRS1, FSAF1, FTH1, FUNDC2, FUS, FXN, FZD9, G3BP1, G6PD, GAB1, GABPB1, GADD45GIP1, GAPDH, GAR1, GART, GATA2, GATAD2A, GATB, GATC, GBF1, GCN1, GDAP1, GEMIN4, GEMIN7, GEMIN8, GET1, GET3, GFER, GFI1B, GFM1, GFPT1, GGA3, GGACT, GGPS1, GINM1, GINS1, GINS2, GINS3, GIPC1, GIT2, GLMN, GLRX5, GMNN, GMPPB, GMPS, GNB1L, GNL3, GNPNAT1, GOLGA6L10, GOLGA6L4, GOLGA8R, GON7, GOSR2, GP1BA, GPANK1, GPATCH1, GPHN, GPHRA, GPHRB, GPI, GPKOW, GPN1, GPN2, GPR37, GPRASP2, GPS2, GRB2, GRHL1, GRHL2, GRIK1, GRK2, GRPEL1, GRWD1, GTF2A2, GTF2H2, GTF2H4, GTF2I, GTF3A, GTF3C1, GTF3C3, GTF3C4, GTF3C6, GTPBP10, GTPBP4, GULP1, H1-10, H1-5, H2AC13, H2AC19, H2AC20, H2BC11, H2BC13, H2BC15, H2BC21, H3-3A, H3-3B, H3-4, H3C1, H3C11, H3C13, H3C2, H4C12, H4C14, H4C2, H4C9, HACL2, HARS1, HARS2, HAUS4, HAUS5, HAUS7, HAUS8, HBS1L, HCFC1, HDAC2, HDAC3, HEATR1, HEATR5B, HELZ, HEMK2, HES7, HIC2, HIF3A, HINFP, HIRA, HJURP, HK2, HLCS, HMBS, HMCES, HMGA1, HMGCR, HMGCS1, HNRNPA0, HNRNPA2B1, HNRNPC, HNRNPH1, HNRNPK, HNRNPL, HNRNPU, HRCT1, HS3ST3B1, HSCB, HSD11B1L, HSD17B1, HSD17B10, HSD17B11, HSD17B12, HSD17B7, HSPA12B, HSPA14, HSPA4, HSPA5, HSPA8, HSPA9, HSPD1, HSPE1, HTATSF1, HUS1, HYOU1, IAH1, IARS1, IARS2, IBA57, ICE1, ICMT, IDH3A, IDI1, IER3, IFITM3, IFT38, IFT74, IGBP1, IK, IL34, IL38, ILF2, ILK, IMMT, IMP3, IMP4, IMPDH2, INCENP, INF2, INPP5B, INTS1, INTS10, INTS11, INTS13, INTS14, INTS15, INTS4, INTS5, INTS6, INTS7, IPO13, IPO4, IPO5, IPO9, IPPK, ISCA1, ISCA2, ISG15, ISG20L2, IST1, ISYNA1, ITGA2, JADE2, JAK3, JMJD6, JTB, JUN, JUND, KANSL3, KARS1, KAT5, KAT7, KAT8, KATNA1, KATNB1, KBTBD2, KCMF1, KDM1A, KDM2A, KDM6A, KDM8, KIF11, KIF15, KIF18B, KIF22, KIF23, KIF4A, KLF16, KLF6, KLHL29, KLHL42, KPNA2, KPNB1, KPTN, KRABD5, KRI1, KRR1, KRT1, KRT18, KRT2, KRTCAP2, KTI12, KXD1, L3HYPDH, LAGE3, LAMTOR2, LAMTOR3, LARP7, LARS2, LAS1L, LCAT, LDLRAD3, LENG9, LEO1, LGALS9, LIG3, LIN52, LMO4, LNP1, LRFN3, LRP1, LRP4, LRR1, LRRC37A, LRRC37A2, LRRC37A3, LRRIQ3, LSG1, LSM10, LSM11, LSM12, LSM2, LSM4, LSM6, LSM7, LSM8, LSS, LTBP3, LTO1, LUC7L3, LY6E, MAD1L1, MAD2L2, MAGEA12, MAIP1, MAK16, MALSU1, MAMDC4, MANF, MAP2K2, MAP2K4, MAP2K7, MAP3K1, MAP3K2, MAP4K3, MAPK1, MAPK7, MAPRE1, MARS2, MASTL, MAT2A, MAU2, MBD6, MBTPS1, MCAT, MCHR1, MCL1, MCM2, MCM3, MCM5, MCM6, MCM7, MCMBP, MDGA2, MDH2, MDM4, MDN1, MEAF6, MECR, MED11, MED14, MED18, MED19, MED29, MED30, MED4, MED6, MEN1, MEPCE, METTL17, METTL2B, METTL3, MFAP1, MFHAS1, MFN2, MGAT1, MIMS1, MIS12, MIS18A, MIS18BP1, MKNK2, MKS1, MLH1, MLX, MMAA, MMP3, MMRN2, MNAT1, MND1, MOB4, MOCS2, MOCS3, MOGS, MORN1, MPC1, MPHOSPH10, MPI, MRE11, MRFAP1L1, MRM2, MRPL10, MRPL11, MRPL13, MRPL14, MRPL15, MRPL16, MRPL17, MRPL18, MRPL19, MRPL2, MRPL20, MRPL22, MRPL23, MRPL27, MRPL28, MRPL3, MRPL32, MRPL33, MRPL34, MRPL36, MRPL37, MRPL38, MRPL4, MRPL40, MRPL41, MRPL43, MRPL44, MRPL45, MRPL46, MRPL48, MRPL49, MRPL50, MRPL51, MRPL52, MRPL53, MRPL57, MRPL9, MRPS10, MRPS12, MRPS14, MRPS16, MRPS18A, MRPS18B, MRPS18C, MRPS2, MRPS22, MRPS25, MRPS26, MRPS30, MRPS31, MRPS34, MRPS6, MS4A7, MSMB, MST1, MST1R, MSTO1, MSX2, MT1E, MT2A, MTBP, MTERF4, MTF1, MTFMT, MTG1, MTG2, MTOR, MTPAP, MTREX, MUC20, MVD, MVK, MXRA5, MXRA7, MYBBP1A, MYBL2, MYC, MYH9, MYL6, MYRF, MYT1L, NAA15, NAA20, NAA25, NAA30, NAA38, NAA50, NACA, NACA2, NADK, NAPA, NAPG, NAPRT, NARS2, NBAS, NBPF10, NBPF11, NBPF14, NBPF15, NBPF20, NBPF9, NCAPD3, NCAPG, NCAPG2, NCBP2, NCCRP1, NCKAP1, NCOA4, NCOR1, NDC80, NDOR1, NDRG2, NDUFA1, NDUFA11, NDUFA2, NDUFA6, NDUFAB1, NDUFAF1, NDUFAF3, NDUFAF4, NDUFAF7, NDUFAF8, NDUFB10, NDUFB11, NDUFB2, NDUFB4, NDUFB6, NDUFB7, NDUFB9, NDUFC1, NDUFC2, NDUFS2, NDUFS5, NDUFS8, NDUFV1, NEDD1, NEDD8, NEK2, NEK7, NELFCD, NFS1, NFX1, NHLRC2, NHP2, NIP7, NIPBL, NKAP, NKAPD1, NKRF, NLE1, NLRP12, NMD3, NME3, NME9, NOB1, NOC2L, NOC4L, NOL10, NOL12, NOL6, NOL8, NOLC1, NOM1, NOMO1, NOP10, NOP14, NOP16, NOP2, NOP53, NOP56, NOP9, NPIPA1, NPIPB3, NPIPB5, NPIPB6, NPIPB9, NPLOC4, NPM1, NR2C2AP, NRBP1, NRF1, NSA2, NSDHL, NSMCE1, NSMCE2, NSMCE3, NSMCE4A, NSRP1, NUBP1, NUBP2, NUCLEOLIN, NUDC, NUDCD2, NUDT21, NUP107, NUP133, NUP155, NUP205, NUP214, NUP35, NUP42, NUP62, NUP88, NUP93, NUP98, NUPR2, NUS1, NUTF2, NUTM2G, NVL, NXPE3, NXPH2, NXT1, OAT, OAZ1, OCM2, OGT, OPA1, OPRL1, OR10H1, OR2L5, OR4K13, OR56A3, ORC3, ORC5, ORC6, OSBPL3, OXA1L, OXSM, P3H1, P3H2, PABIR1, PABPC1, PABPC4L, PAF1, PAFAH1B1, PAGR1, PAK2, PALM2AKAP2, PAQR6, PARD6B, PARN, PARP1, PARS2, PARVA, PATZ1, PAXBP1, PC, PCBP1, PCDH12, PCGF1, PCNA, PDCD11, PDCD2, PDCD6, PDCD7, PDCL, PDCL3, PDE11A, PDE4A, PDE4DIP, PDHB, PDIA4, PDPK1, PDRG1, PDSS2, PELO, PELP1, PES1, PET100, PET117, PEX16, PFDN2, PFDN5, PFDN6, PFN1, PGAM1, PGD, PGGT1B, PGK1, PGM3, PGP, PGS1, PHAX, PHB1, PHB2, PHF5A, PHIP, PHLDA2, PI4KB, PIAS4, PIK3R4, PIKFYVE, PIMREG, PINX1, PITPNB, PKHD1, PKM, PKMYT1, PKNOX1, PLA2G10, PLA2G2F, PLAC9, PLCD1, PLEKHA4, PLEKHD1, PLEKHF2, PLEKHG6, PLK1, PLK2, PLK4, PLRG1, PLXND1, PMF1, PMPCA, PMPCB, PMVK, PNISR, PNKP, PNPT1, PNRC2, POC1B-GALNT4, PODN, POGZ, POLA1, POLA2, POLD1, POLD2, POLD3, POLE, POLE2, POLG, POLG2, POLR1A, POLR1B, POLR1C, POLR1D, POLR1E, POLR1F, POLR1G, POLR1H, POLR2C, POLR2D, POLR2I, POLR2J, POLR2J3, POLR2K, POLR2L, POLR3A, POLR3B, POLR3C, POLR3E, POLR3H, POLR3K, POLRMT, POMT1, POMT2, PON2, POP1, POP4, POP5, POP7, POR, POT1, POTEF, POTEG, POTEJ, PPA1, PPAN, PPCDC, PPHLN1, PPIL2, PPM1D, PPM1E, PPM1G, PPP1CA, PPP1CB, PPP1R10, PPP1R11, PPP1R12A, PPP1R14B, PPP1R15A, PPP1R15B, PPP1R2, PPP1R7, PPP1R8, PPP2R1A, PPP2R2A, PPP2R5D, PPP4C, PPP6C, PPP6R3, PQBP1, PRC1, PRDM15, PREB, PRELID3B, PRICKLE2, PRIM1, PRIM2, PRKAG1, PRKDC, PRMT1, PRMT5, PRMT7, PRORP, PRP4K, PRPF19, PRPF3, PRPF31, PRPF38A, PRPF4, PRPF6, PRPF8, PRRG1, PRRG2, PRRX2, PSMA2, PSMA4, PSMA5, PSMA6, PSMA7, PSMB2, PSMB3, PSMB4, PSMB5, PSMB6, PSMB7, PSMC5, PSMC6, PSMD12, PSMD14, PSMD3, PSMD4, PSMD6, PSMD8, PSMG1, PSMG3, PSMG4, PTCD1, PTCD3, PTGES2, PTGES3L, PTGR1, PTGR2, PTMA, PTPMT1, PTPN11, PTPRF, PTPRH, PTTG1, PUF60, PUM1, PWP1, PWP2, PXN, RAB11FIP4, RAB13, RAB21, RAB37, RAB40A, RABGGTA, RAC1, RACGAP1, RACK1, RAD21, RAD21L1, RAD51, RAD51C, RAD51D, RAD9A, RAD9B, RAE1, RAMAC, RANBP2, RANGAP1, RAPGEF1, RARS1, RARS2, RASA4, RBBP4, RBBP5, RBBP6, RBBP8, RBFA, RBM10, RBM14-RBM4, RBM15, RBM19, RBM22, RBM25, RBM27, RBMX, RBX1, RCAN3, RCC1, RCC1L, RCOR1, RELL2, RFC1, RFC3, RFC4, RFC5, RGL2, RGPD1, RGS4, RHBDF1, RHEB, RHOG, RHOT2, RIC1, RIC8A, RIDA, RIF1, RIOK1, RNASEH2A, RNASEH2B, RNF103-CHMP3, RNF113A, RNF20, RNF40, RNF8, RNGTT, RNPS1, ROMO1, ROR2, RPA2, RPA3, RPA4, RPAIN, RPAP1, RPAP2, RPAP3, RPE, RPF2, RPIA, RPL10, RPL10A, RPL11, RPL12, RPL13, RPL13A, RPL14, RPL15, RPL17, RPL18, RPL18A, RPL19, RPL22, RPL23, RPL23A, RPL24, RPL27, RPL27A, RPL28, RPL29, RPL3, RPL30, RPL31, RPL32, RPL34, RPL35, RPL35A, RPL36, RPL36A, RPL36AL, RPL37, RPL37A, RPL38, RPL39, RPL4, RPL41, RPL6, RPL7, RPL7A, RPL8, RPL9, RPLP0, RPLP2, RPN1, RPP21, RPP30, RPRD1B, RPS10, RPS11, RPS13, RPS14, RPS15, RPS15A, RPS16, RPS17, RPS18, RPS19, RPS19BP1, RPS2, RPS20, RPS21, RPS23, RPS24, RPS25, RPS27, RPS27A, RPS28, RPS3, RPS3A, RPS4X, RPS5, RPS6, RPS6KA4, RPS7, RPS8, RPS9, RPSA, RPUSD3, RPUSD4, RRAGA, RRAS2, RRM1, RRM2, RRN3, RRP12, RRP15, RRP7A, RRP9, RRS1, RSL24D1, RSU1, RTCB, RTEL1, RTF2, RTL8B, RTL9, RTN4IP1, RTTN, RUMY3, RUVBL1, RUVBL2, RWDD1, SAA1, SAAL1, SAE1, SAMD8, SAMM50, SAP18, SARS2, SAT1, SBNO1, SCAP, SCCPDH, SCD, SCO1, SCO2, SDAD1, SDE2, SDF2, SDHA, SDHAF2, SDHB, SDHC, SDHD, SDR39U1, SDR42E1, SEC13, SEC22B, SEC23IP, SEC61A1, SEC61B, SEC61G, SEC62, SEH1L, SEL1L, SEL1L3, SEM1, SEMA6A, SENP6, SERF1A, SERF2, SERPINB1, SERPINC1, SET, SETD1A, SETDB1, SF3A1, SF3A2, SF3A3, SF3B1, SF3B2, SF3B4, SF3B5, SFMBT1, SFPQ, SFR1, SFXN2, SH2D2A, SHBG, SHOC2, SHQ1, SINHCAF, SIPA1L2, SKA2, SKIC2, SKIC3, SKP1, SKP2, SLC13A2, SLC25A1, SLC25A15, SLC25A3, SLC2A11, SLC35B3, SLC35F5, SLC38A7, SLC39A8, SLC3A2, SLC46A1, SLC50A1, SLC6A20, SLC6A6, SLC6A8, SLC7A6OS, SLF1, SLU7, SLX1A, SLX4, SMARCC2, SMC1A, SMC2, SMC3, SMC5, SMG1, SMG6, SMG9, SMIM18, SMN1, SMN2, SMNDC1, SMPD2, SMS, SMU1, SMURF2, SMYD5, SNCG, SND1, SNRNP200, SNRNP25, SNRNP27, SNRNP40, SNRNP70, SNRPA, SNRPB, SNRPD1, SNRPD2, SNRPD3, SNRPE, SNRPF, SNRPG, SNW1, SNX17, SNX7, SOD1, SOD2, SON, SP2, SPART, SPATA24, SPC24, SPC25, SPDYE2, SPDYE2B, SPDYE3, SPDYE6, SPIN3, SPINDOC, SPINT1, SPRING1, SPTSSA, SQLE, SREBF2, SRF, SRP14, SRP54, SRP9, SRRM1, SRRM2, SRRT, SRSF1, SRSF11, SRSF2, SRSF3, SRSF6, SS18L2, SSRP1, SSU72, SSUH2, STARD7, STBD1, STIL, STIMATE, STK10, STK11, STN1, STRA8, STRAP, STRIP1, SUCLA2, SUCO, SUGT1, SUMO2, SUMO4, SUPT3H, SUPT4H1, SUPT5H, SUPT6H, SURF1, SURF6, SYMPK, SYNE2, SYS1, TAB1, TADA1, TADA2A, TADA2B, TAF10, TAF11, TAF13, TAF15, TAF1B, TAF1C, TAF2, TAF6, TAF6L, TAF8, TAGAP, TAMM41, TANGO6, TARDBP, TARS1, TARS2, TASP1, TBC1D24, TBC1D3B, TBC1D3L, TBCA, TBCC, TBCD, TBCE, TBL1X, TBP, TCAF1, TCEAL9, TCL1B, TCOF1, TCP1, TDRD12, TDRD6, TEAD1, TEAD4, TECR, TEDC1, TEN1, TERF1, TERF2, TEX10, TF, TFAP2C, TFB2M, TFDP1, TFPI2, TGM7, THAP1, THAP11, THOC3, THOC5, THRB, TIAM1, TICRR, TIGD6, TIMELESS, TIMM10, TIMM13, TIMM23, TIMM29, TIMMDC1, TINF2, TIPIN, TIPRL, TKT, TLE4, TLK1, TLN1, TLX2, TM7SF2, TMEM116, TMEM131, TMEM132A, TMEM179B, TMEM212, TMEM240, TMEM258, TMEM53, TMEM54, TMX2, TNFAIP8, TNPO1, TNS3, TOMM40, TOP1, TOP1MT, TOP2A, TOPBP1, TP53I3, TP53RK, TPH1, TPI1, TPM1, TPT1, TPTE, TPX2, TRA2A, TRA2B, TRAF2, TRAIP, TRAPPC11, TRAPPC3, TRAPPC4, TRAPPC5, TRIAP1, TRIB1, TRIM3, TRIT1, TRMT112, TRMT5, TRMT6, TRMT61A, TRNT1, TRPV3, TRRAP, TRUB2, TSC1, TSC2, TSC22D2, TSFM, TSLIG1, TSLIG2, TSLIG3A, TSLIG3B, TSPAN5, TSR1, TSR3, TST, TTC1, TTC14, TTC22, TTC27, TTC3, TTF1, TTI2, TTK, TTLL5, TUBA1B, TUBB8, TUBD1, TUBGCP2, TUBGCP3, TUBGCP4, TUFM, TUT1, TUT4, TUT7, TWNK, TXN, TXN2, TXNRD1, TYMS, U2AF1, UBA1, UBA2, UBA3, UBA5, UBA52, UBA6, UBAP1, UBAP2, UBE2C, UBE2G1, UBE2I, UBE2Q1, UBE2V1, UBE2Z, UBFD1, UBL5, UBR4, UBTF, UBXN10, UBXN6, UCHL3, UFD1, UGP2, UGT3A1, ULK2, UMPS, UNC45B, UNC50, UPF1, UQCC3, UQCC5, UQCC6, UQCRB, UQCRC1, UQCRFS1, UQCRQ, URB1, URB2, URI1, URM1, UROS, USB1, USF2, USP1, USP21, USP37, USP47, USP6NL, USP7, USP8, USPL1, UST, UTP14A, UTP15, UTP20, UTP25, UTP3, UTP4, UTP6, UXT, VAMP4, VAPA, VARS1, VARS2, VCL, VCP, VDAC1, VHL, VIRMA, VMA12, VMA22, VMP1, VN1R1, VPS11, VPS13D, VPS16, VPS25, VPS28, VPS29, VPS33A, VPS35, VPS51, VPS52, VPS72, WARS1, WASHC1, WBP4, WDHD1, WDR1, WDR18, WDR25, WDR26, WDR3, WDR33, WDR36, WDR4, WDR41, WDR43, WDR46, WDR5B, WDR6, WDR70, WDR73, WDR74, WDR77, WDR82, WDR83, WNK1, WNT11, WRAP53, WWTR1, XAB2, XCL2, XPNPEP1, XPO1, XPO5, XPR1, XRCC1, XRCC3, XRCC4, XRCC5, XRCC6, XYLT2, YAP1, YARS1, YARS2, YEATS2, YME1L1, YRDC, YY1, ZAP70, ZBED11, ZBTB1, ZBTB17, ZBTB2, ZBTB35, ZC3H13, ZC3H14, ZC3H8, ZCCHC8, ZCCHC9, ZCRB1, ZER1, ZFC3H1, ZFHX3, ZFP36L1, ZFP91, ZNF138, ZNF212, ZNF22, ZNF224, ZNF236, ZNF266, ZNF276, ZNF284, ZNF322, ZNF37A, ZNF407, ZNF408, ZNF439, ZNF488, ZNF506, ZNF510, ZNF567, ZNF568, ZNF622, ZNF626, ZNF675, ZNF681, ZNF789, ZNF79, ZNF804A, ZNF830, ZNF841, ZNF92, ZNG1A, ZNG1B, ZNG1E, ZNG1F, ZNHIT2, ZNHIT3, ZNHIT6, ZPR1, ZRANB2, ZRSR2, ZUP1, ZWINT

Column: 41467_2022_30207_MOESM4_ESM.xlsx-hTSC_essential_TFs-AHCTF1
Caption: BT5 hTSC line8 with the Brunello human CRISPR knockout pooled lentiviral library, which contains 76,44**1**  Supplementary Data 1
Genes (123): ANKRD30A, ARID3A, ARID5B, ATF4, ATMIN, BATF3, BLZF1, CDC5L, CEBPZ, CENPA, CENPS, CENPT, CENPX, CSRNP2, CTCF, DLX1, DNAJC2, E2F4, E4F1, ETV1, ETV4, FOSL1, FOXD2, FOXD4L4, FOXM1, GABPB1, GATA2, GATAD2A, GFI1B, GRHL1, GRHL2, GTF2I, GTF3A, HES7, HIC2, HIF3A, HINFP, HMGA1, JUN, JUND, KLF16, KLF6, KRABD5, MIS18BP1, MLX, MSX2, MTF1, MYBL2, MYC, MYRF, MYT1L, NCOR1, NFX1, NKRF, NRF1, PATZ1, PAXBP1, PHB1, PIAS4, PKNOX1, PRDM15, PREB, PRRX2, RCOR1, SETDB1, SFPQ, SMARCC2, SON, SP2, SREBF2, SRF, SSRP1, TADA2A, TADA2B, TEAD1, TEAD4, TERF1, TERF2, TFAP2C, TFDP1, THAP1, THAP11, THRB, TLX2, TSC22D2, TTF1, UBTF, USF2, WDHD1, YY1, ZBTB1, ZBTB17, ZBTB2, ZBTB35, ZFHX3, ZFP36L1, ZFP91, ZNF138, ZNF212, ZNF22, ZNF224, ZNF236, ZNF266, ZNF276, ZNF284, ZNF322, ZNF37A, ZNF407, ZNF408, ZNF439, ZNF488, ZNF506, ZNF510, ZNF567, ZNF568, ZNF622, ZNF626, ZNF675, ZNF681, ZNF789, ZNF79, ZNF841, ZNF92

Column: 41467_2022_30207_MOESM4_ESM.xlsx-hTSC-specific_EGs-AAGAB
Caption: BT5 hTSC line8 with the Brunello human CRISPR knockout pooled lentiviral library, which contains 76,44**1**  Supplementary Data 1
Genes (858): ABHD17A, ABLIM1, ABRAXAS1, ACO1, ACSL3, ACTBL2, ACTG1, ADA2, ADAM9, ADAMTS7, ADAP2, ADGRA2, ADH5, AFP, AGAP4, AGAP5, AGO1, AGO2, AHCYL1, AIMP2, AK6, AKAP11, ALDH1L2, ALDH5A1, ALG1L2, ALG6, ALG8, AMHR2, ANKFN1, ANKRA2, ANKRD11, ANKRD13B, ANKRD17, ANKRD30A, ANP32A, ANXA8L1, APCDD1L, APELA, APIP, APOBEC3D, APOD, APPL2, AQP7, ARF1, ARHGAP1, ARHGAP5, ARHGEF12, ARHGEF38, ARHGEF7, ARID3A, ARID5B, ARL5B, ARL6IP6, ASB3, ASF1A, ASPM, ATF4, ATIC, ATMIN, ATP5F1E, ATP5MC1, ATP5MF, ATP5MGL, ATP6AP1, ATP6V0D1, ATP6V1H, ATP8B2, ATPAF1, ATXN10, ATXN7, ATXN7L2, BAG2, BARD1, BATF3, BBOF1, BCAP29, BCAR1, BEND3, BET1L, BGN, BLOC1S1, BLTP2, BLZF1, BMS1, BORA, BRD10, BTF3, C12orf43, C19orf53, C1QL1, C1orf122, C1orf53, C3orf38, C6orf47, C8orf33, C8orf82, CABIN1, CABP7, CAD, CALHM3, CAP1, CAPN14, CARNMT1, CARS1, CASP10, CCDC127, CCDC171, CCDC174, CCDC181, CCDC187, CCDC61, CCDC71, CCNB1, CCND1, CCS, CD177, CD3G, CD84, CDADC1, CDC25B, CDH24, CDIN1, CDK18, CDK2AP1, CDK5R1, CDK6, CELF1, CEP112, CEP295, CEP89, CERT1, CFAP263, CFAP70, CGB1, CGB2, CGB7, CHRAC1, CHTF18, CIDEC, CIP2A, CIRSR, CKAP2L, CKS1B, CLDN10, CLPSL1, CMIP, CNKSR3, CNN1, CNTD1, COA7, COMMD2, COP1, COQ3, COX18, COX7A2, CPEB4, CPLANE1, CPSF6, CRACR2B, CRAMP1, CRK, CSNK1D, CSRNP2, CSTPP1, CT45A5, CTNNB1, CUL4A, CYB5R4, CYP27B1, CYP51A1, DBNDD1, DCAF1, DCP2, DCTN1, DCTN4, DCTN6, DCUN1D5, DDA1, DDAH1, DDX52, DENND2D, DENND5A, DERL1, DET1, DGLUCY, DHRS2, DHX38, DLG5, DLGAP5, DLL3, DLX1, DNA2, DNAI7, DNAJC3, DNASE1L1, DOCK7, DPH6, DPH7, DPP4, DRAM1, DYNLL1, DYNLRB2, EBP, ECM1, ECT2, EDC3, EGFR, EIF4B, ELOB, EMC1, EMC3, EMC6, EMSY, EPHA3, EPOP, EPS8L1, ERG28, ERLIN1, ERLIN2, ETNK2, ETV1, ETV4, EVI5, EVI5L, EXOC1, EXOC3L1, EXOSC9, EZH2, F2RL1, F8A1, FAAP24, FADD, FADS6, FAF1, FAM151A, FAM219B, FAM89B, FBXL12, FBXO48, FETUB, FGF22, FGFBP3, FH, FHIP1B, FLCN, FLII, FLT3LG, FMC1, FMO5, FNDC3A, FNDC5, FOXD2, FOXD4L4, FOXRED1, FOXRED2, FRAT1, FRRS1, FSAF1, FUNDC2, FUS, FZD9, G3BP1, GAB1, GATA2, GCN1, GDAP1, GFI1B, GGA3, GGACT, GINM1, GINS1, GIPC1, GIT2, GLMN, GNPNAT1, GOLGA6L10, GOLGA6L4, GOLGA8R, GON7, GP1BA, GPANK1, GPHN, GPHRA, GPHRB, GPR37, GPRASP2, GPS2, GRHL1, GRIK1, GRK2, GTF2H2, GTF2I, GTF3C6, GULP1, H1-10, H2AC19, H2BC11, H3-3B, H3-4, H3C1, H3C11, H4C12, H4C14, H4C2, H4C9, HACL2, HBS1L, HDAC2, HELZ, HES7, HIF3A, HK2, HMCES, HMGA1, HRCT1, HS3ST3B1, HSD17B1, HSD17B11, HSPA4, IAH1, ICE1, ICMT, IDH3A, IDI1, IER3, IFITM3, IFT74, IL34, IL38, IMMT, IMPDH2, INF2, INPP5B, INTS14, INTS7, IPPK, ISCA2, ISG15, ISYNA1, ITGA2, JADE2, JAK3, JTB, JUN, JUND, KATNA1, KDM1A, KDM2A, KDM6A, KIF22, KIF4A, KLF6, KPTN, KRABD5, KRT1, KRT18, KRT2, KRTCAP2, KXD1, L3HYPDH, LAMTOR3, LARP7, LCAT, LDLRAD3, LENG9, LEO1, LGALS9, LMO4, LNP1, LRFN3, LRP1, LRP4, LRRC37A, LRRC37A2, LRRC37A3, LRRIQ3, LSM4, LTBP3, LY6E, MAD1L1, MAGEA12, MAIP1, MALSU1, MAMDC4, MANF, MAP2K4, MAP2K7, MAP3K2, MAP4K3, MAPK1, MAU2, MBD6, MCHR1, MDGA2, MDH2, MED19, MED29, MED6, MEN1, METTL3, MFHAS1, MGAT1, MIS18A, MKNK2, MKS1, MLH1, MMAA, MMP3, MMRN2, MNAT1, MND1, MOCS2, MOGS, MPC1, MRE11, MRFAP1L1, MRPL19, MRPL2, MRPL23, MRPL32, MRPL49, MRPL52, MRPS26, MRPS30, MRPS31, MS4A7, MSMB, MST1R, MSX2, MTF1, MUC20, MVD, MXRA5, MXRA7, MYH9, MYL6, MYRF, NAA30, NACA2, NADK, NAPRT, NBPF10, NBPF11, NBPF14, NBPF15, NBPF20, NBPF9, NCCRP1, NCOA4, NCOR1, NDRG2, NDUFA1, NDUFA11, NDUFA6, NDUFAF3, NDUFAF7, NDUFAF8, NDUFB11, NDUFB2, NDUFC1, NDUFC2, NDUFS2, NDUFS8, NEK2, NEK7, NHLRC2, NIPBL, NKRF, NME9, NOMO1, NOP10, NOP53, NPIPA1, NPIPB3, NPIPB6, NPIPB9, NRBP1, NSMCE4A, NUDCD2, NUP35, NUP42, NUPR2, NUTM2G, NXPE3, NXPH2, OAT, OAZ1, OCM2, OPRL1, OR10H1, OR2L5, OR56A3, P3H1, P3H2, PABIR1, PABPC4L, PAGR1, PAK2, PALM2AKAP2, PARD6B, PARVA, PATZ1, PCDH12, PCGF1, PDCD6, PDE11A, PDHB, PDIA4, PDSS2, PEX16, PFDN5, PGM3, PGP, PHIP, PHLDA2, PI4KB, PIAS4, PIK3R4, PIKFYVE, PIMREG, PINX1, PKHD1, PKNOX1, PLA2G10, PLA2G2F, PLAC9, PLCD1, PLEKHA4, PLEKHD1, PLEKHF2, PLEKHG6, PLK2, PLXND1, PMF1, POC1B-GALNT4, PODN, POLA1, POLG, POLR1D, POLR2K, POMT1, POMT2, PON2, POR, POTEF, POTEG, POTEJ, PPCDC, PPM1E, PPP1R15A, PPP2R5D, PPP6R3, PQBP1, PRDM15, PRIM2, PRKAG1, PRKDC, PRMT7, PRPF6, PRRG1, PRRG2, PRRX2, PSMG1, PTGES3L, PTGR2, PTPN11, PTPRF, PXN, RAB13, RAB21, RAB37, RAB40A, RAC1, RAD21L1, RAD9B, RARS1, RASA4, RBBP8, RBM10, RBM15, RBM27, RCAN3, RCOR1, RELL2, RFC1, RGPD1, RGS4, RHBDF1, RHOG, RHOT2, RIDA, RNASEH2B, RNF113A, ROR2, RPA3, RPA4, RPAP3, RPIA, RPL22, RPL36A, RPL37, RPL41, RPS10, RPS24, RPS28, RPS6KA4, RPUSD3, RRAS2, RRM2, RRP15, RSL24D1, RSU1, RTF2, RTL8B, RTL9, RTN4IP1, RUMY3, SAA1, SAAL1, SAMD8, SAT1, SCCPDH, SDF2, SDHA, SDHAF2, SDR39U1, SDR42E1, SEC22B, SEC23IP, SEC61B, SEL1L, SEL1L3, SEM1, SENP6, SERF2, SERPINB1, SET, SETDB1, SFMBT1, SFPQ, SFR1, SFXN2, SH2D2A, SHBG, SHOC2, SINHCAF, SIPA1L2, SKP2, SLC13A2, SLC25A15, SLC25A3, SLC2A11, SLC35B3, SLC35F5, SLC38A7, SLC39A8, SLC3A2, SLC46A1, SLC6A20, SLC6A6, SLC6A8, SLF1, SLX1A, SLX4, SMARCC2, SMG1, SMG9, SMIM18, SMN1, SMN2, SMPD2, SMS, SMURF2, SMYD5, SNCG, SNX7, SOD2, SON, SPART, SPATA24, SPDYE2, SPDYE3, SPDYE6, SPIN3, SPRING1, SPTSSA, SREBF2, SRP54, SSUH2, STBD1, STIMATE, STK10, STK11, STRA8, SUCLA2, SUCO, SUMO2, SUMO4, SURF1, SYNE2, TAB1, TADA1, TADA2B, TAF2, TAF6L, TAF8, TAGAP, TASP1, TBC1D24, TBC1D3B, TBC1D3L, TBL1X, TCAF1, TCEAL9, TCL1B, TDRD12, TDRD6, TEAD1, TEAD4, TERF2, TF, TFAP2C, TFDP1, TFPI2, TGM7, THRB, TIAM1, TIMM29, TIPIN, TKT, TLE4, TLK1, TLX2, TM7SF2, TMEM116, TMEM131, TMEM212, TMEM240, TMEM53, TMEM54, TNFAIP8, TNS3, TP53I3, TPH1, TPM1, TPTE, TRA2B, TRAF2, TRIB1, TRIM3, TRNT1, TRPV3, TSC1, TSC2, TSC22D2, TSLIG2, TSLIG3A, TSLIG3B, TSPAN5, TST, TTC14, TTC22, TTF1, TTLL5, TUT4, TUT7, TYMS, UBA6, UBE2G1, UBE2V1, UBFD1, UBXN10, UBXN6, UCHL3, UFD1, UGP2, UGT3A1, ULK2, UMPS, UNC45B, UQCC3, UQCC5, UQCC6, UQCRQ, URI1, UROS, USB1, USF2, USP21, USP47, USP6NL, UST, UTP14A, UTP4, VAMP4, VAPA, VCL, VDAC1, VIRMA, VN1R1, VPS11, VPS33A, VPS35, VPS51, WASHC1, WBP4, WDR26, WDR36, WDR41, WDR5B, WDR6, WNK1, WNT11, WWTR1, XCL2, XPNPEP1, XPR1, XRCC4, XYLT2, YME1L1, ZAP70, ZBED11, ZBTB2, ZC3H13, ZC3H8, ZCCHC8, ZCRB1, ZER1, ZFHX3, ZFP36L1, ZFP91, ZNF138, ZNF212, ZNF22, ZNF224, ZNF266, ZNF284, ZNF37A, ZNF439, ZNF488, ZNF506, ZNF510, ZNF567, ZNF568, ZNF626, ZNF675, ZNF681, ZNF789, ZNF79, ZNF804A, ZNF841, ZNF92, ZNG1A, ZNG1B, ZPR1, ZRANB2, ZUP1, ZWINT

Column: 41467_2022_30207_MOESM4_ESM.xlsx-CTB-enriched_hTSC-specific_EGs-PLXND1
Caption: BT5 hTSC line8 with the Brunello human CRISPR knockout pooled lentiviral library, which contains 76,44**1**  Supplementary Data 1
Genes (90): ADAM9, ADAP2, ALDH5A1, ARID3A, ARID5B, ASF1A, BAG2, BCAR1, CCNB1, CGB1, CPEB4, CTNNB1, CYB5R4, DCTN4, DLG5, DOCK7, DRAM1, ECM1, EGFR, EMC1, ERLIN1, EVI5, EXOC1, FNDC3A, GAB1, GATA2, GINM1, GPHN, GRHL1, HBS1L, HMCES, HS3ST3B1, HSD17B1, IDH3A, IFT74, IMMT, IMPDH2, INF2, IPPK, LDLRAD3, LMO4, LRRC37A2, MAGEA12, MGAT1, MOGS, MSX2, MTF1, MXRA7, NBPF10, NBPF14, NBPF9, NKRF, OR56A3, PARVA, PCGF1, PGM3, PHLDA2, PLEKHG6, PLK2, POMT1, PON2, PXN, RHOG, SAA1, SFMBT1, SKP2, SLC25A15, SLC35F5, SLC39A8, SMPD2, SMYD5, STBD1, STK10, SYNE2, TAF8, TBL1X, TCAF1, TEAD1, THRB, TIPIN, TLK1, TMEM54, TNFAIP8, TNS3, TPM1, UCHL3, USB1, ZC3H13, ZFHX3, ZNF439
